Paper: PMC12833730
Gene lists read by software from the paper's tables and supplementary files (Rummagene). Names were converted to human gene symbols, whatever the organism studied; row order is not kept.

Column: ANIE-65-e25126.nxml-Table_2-PTP
Genes (10): PTPRC, PTPN1, CDC14A, DUSP3, DUSP10, PTPN11, PTPN22, PTPN2, PTPN5, PTPN14
